Gene lists read by software from the paper's tables and supplementary files (Rummagene). Names were converted to human gene symbols, whatever the organism studied; row order is not kept.

Genes (1399): AAMP, AAR2, AARS1, ABCC9, ABHD1, ABI3, ABL1, ACAA1, ACACA, ACAD10, ACAP3, ACIN1, ACKR5, ACLY, ACTB, ACTL7A, ACTL7B, ACTL8, ACTL9, ACTN1, ACTN4, ACTR1A, ACTR2, ACTRT2, ACTRT3, ACVR1B, ACVR2B, ADAM21, ADAM32, ADAMTS6, ADAR, ADD1, ADGRL1, ADH6, ADIPOR1, ADIPOR2, ADORA1, ADRB1, ADRM1, ADSL, AGAP2, AGBL2, AHNAK, AIP, AK9, AKR1D1, AKT1S1, AKT2, ALKBH7, AMDHD2, AMER2, AMER3, AMHR2, ANAPC16, ANK2, ANKFY1, ANKRD13A, ANKRD13B, ANKRD13C, ANKRD13D, ANKRD31, ANKRD52, ANKS1B, ANKZF1, ANXA7, AP1M2, AP2B1, AP2M1, AP2S1, AP3B2, AP3D1, AP5S1, APEX1, APH1A, APLP2, APOBEC4, APOH, ARCN1, ARF1, ARF3, ARF6, ARFGAP2, ARFGEF3, ARHGAP1, ARHGAP23, ARHGDIA, ARHGEF17, ARHGEF33, ARID1A, ARL2, ARL2BP, ARL6IP1, ARL8A, ARMC6, ARPC1B, ARRDC3, ASB10, ASCC2, ASPNAT, ASZ1, ATCAY, ATF7, ATG101, ATG2A, ATG9A, ATN1, ATOH1, ATP13A1, ATP1A1, ATP1A3, ATP2A2, ATP4B, ATP5F1C, ATP5MF, ATP5PO, ATP6V0A1, ATP6V1E1, ATXN2L, ATXN7L1, ATXN7L3, AURKA, AXDND1, B2M, B4GALT2, BAAT, BAD, BANF2, BAP1, BARHL2, BAZ2A, BCKDK, BCL11A, BCL2L15, BCL2L2, BCL6, BEND4, BEST4, BFSP1, BHLHE22, BLVRB, BMP10, BNIP3L, BOD1L2, BPIFA3, BRCA2, BRMS1, BRSK1, BSDC1, BTF3, BUB1B, BUD31, C10orf62, C11orf42, C11orf68, C12orf42, C16orf82, C16orf90, C19orf38, C1R, C1S, C20orf141, C20orf173, C20orf204, C22orf31, C3orf38, C4orf46, C9orf40, CAB39, CACNB4, CALCOCO1, CALM1, CALM3, CALR3, CAMK2A, CAMKV, CAMLG, CANX, CAP1, CAPN1, CAPNS1, CAPZA3, CATSPERH, CAVIN1, CBFB, CBLIF, CBLN1, CBX1, CBX7, CCAR2, CCDC116, CCDC141, CCDC158, CCDC159, CCDC182, CCDC185, CCDC196, CCDC24, CCDC28B, CCDC54, CCDC62, CCDC70, CCDC73, CCDC87, CCIN, CCL5, CCN2, CCNA2, CCND3, CCNI, CCNL2, CCNP, CCS, CCT6A, CCT7, CD70, CD74, CDC14A, CDC42BPB, CDC42EP2, CDC45, CDC6, CDCA2, CDCA5, CDCA8, CDH22, CDK2AP2, CDK9, CDKN1B, CDKN2D, CDNF, CDV3, CDX1, CEACAM20, CEACAM5, CELF1, CELF3, CELF5, CELSR3, CEND1, CENPB, CENPE, CENPH, CENPT, CENPW, CEP78, CFAP206, CFAP20DC, CFAP36, CFAP77, CHAF1B, CHCT1, CHD2, CHD3, CHERP, CHP1, CHP2, CHRM1, CHRNA1, CIC, CILP2, CIP2A, CIRBP, CIZ1, CLASP1, CLGN, CLIC4, CLK1, CLK3, CLN3, CLNS1A, CLSTN1, CLTA, CLTB, CLUH, CLVS2, CMC1, CMTM4, CNBP, CNGA4, CNGB1, CNN1, CNP, COL1A2, COL3A1, COLGALT1, COMMD1, COPE, COPS5, COPS6, COPS7A, COPZ1, COX6A2, COX6B1, COX6B2, COX6C, COX7A2, COX7A2L, CPSF7, CRB2, CREBZF, CRISP2, CRK, CRTAM, CRY2, CSDE1, CSK, CSNK1D, CSNK1G2, CSPG4, CSRNP1, CTAGE1, CTCFL, CTDSP1, CTNNA1, CTNND1, CTNND2, CTSD, CTTN, CTTNBP2, CUEDC2, CUL3, CXCR1, CXXC1, CXXC5, CYCS, CYP2R1, DAD1, DAG1, DAZAP1, DAZAP2, DCAF15, DCAF4L1, DCAF4L2, DCAF7, DCAF8, DCLRE1C, DCTN1, DCTN4, DDI1, DDIT3, DDIT4, DDOST, DDX17, DDX23, DDX4, DDX46, DDX5, DDX54, DDX56, DEFA6, DEFB119, DEGS1, DGAT1, DHRS11, DHX30, DHX9, DIAPH1, DIRAS2, DLGAP1, DLGAP4, DLX1, DMRT1, DMRTC2, DNA2, DNAH3, DNAJB12, DNAJC11, DNAJC5, DNAJC5B, DNM2, DRC5, DRD1, DSCAML1, DST, DSTN, DTL, DUS1L, DUS4L, DUSP3, DVL1, DYNC1H1, E2F1, EAPP, ECE1, ECH1, ECHS1, EEF1D, EEF2, EFCAB12, EFCAB6, EFCAB8, EGLN2, EGR1, EHD2, EID3, EIF1, EIF3D, EIF3G, EIF4A1, EIF4G1, EIF5A, EIF5B, ELAVL2, ELAVL3, ELFN1, ELFN2, ELOF1, ELOVL1, EMC3, EMC4, EME1, EMX2, ENG, ENO2, ENTREP3, EPAS1, EPN1, ERAL1, ERF, ERGIC1, ERGIC3, ERICH3, ERICH5, ERMN, ERP29, ERVW-1, ESRRG, ESYT1, ETF1, EXD1, EXTL1, EZH1, FABP3, FAM120A, FAM131A, FAM131B, FAM167B, FAM168A, FAM181B, FAM186A, FAM193A, FAM219A, FAM32A, FAM89B, FASTKD5, FAU, FBN1, FBRS, FBXL14, FBXL16, FBXO15, FBXO22, FBXO24, FBXO39, FER1L5, FFAR2, FGF6, FGF9, FGFR3, FIS1, FJX1, FKBP14, FKBP2, FKBP4, FKBP5, FKBP6, FKBP8, FLII, FLOT2, FNDC11, FNDC8, FOS, FOSB, FOXG1, FOXJ1, FOXM1, FOXN4, FSD1, FSIP1, FSTL5, FUS, G6PC1, GABARAPL1, GABRB2, GAL3ST1, GALNT7, GAP43, GAPDH, GARS1, GAS2L3, GBF1, GDAP1L1, GDF9, GDI2, GHITM, GHRL, GK2, GLIS2, GLOD4, GMPPA, GNA13, GNAI2, GNB1, GNB2, GOLGA2, GOLPH3, GORASP2, GPATCH8, GPI, GPR37L1, GPR6, GPR88, GPS1, GPS2, GRIK2, GRIN1, GRIN2B, GRIN2D, GRINA, GRK2, GTF3C1, GTPBP2, GTSE1, H1-7, H3-5, HADHA, HAND1, HARS2, HAS3, HAUS5, HAUS6, HAX1, HBP1, HCN4, HDGF, HDGFL1, HDGFL2, HDLBP, HECTD3, HGS, HGSNAT, HIC2, HINT1, HMG20B, HMGB2, HMMR, HNF4A, HNF4G, HNRNPA2B1, HNRNPA3, HNRNPAB, HNRNPDL, HNRNPH3, HNRNPK, HNRNPL, HNRNPM, HNRNPUL1, HORMAD1, HOXB9, HP1BP3, HRH3, HS3ST4, HSD17B6, HSP90AA1, HSP90AB1, HSP90B1, HSPA8, HSPA9, HSPB1, HSPD1, HTRA1, HYAL2, HYOU1, HYPK, IARS2, ICAM5, ID3, IFT122, IFT70A, IL21R, IL24, ILDR1, ILF3, IMP4, INA, ING1, INHBC, INHBE, INPPL1, INTS3, IP6K1, IQCC, IQCF1, IQCM, IQSEC1, IRF2BP1, IRGC, IST1, ITGB1, JAK1, JOSD1, JPH1, JPH3, JPH4, JSRP1, JUN, JUNB, KANSL3, KARS1, KAT2A, KCNC1, KCNH1, KCNH3, KCNH8, KCNJ4, KCNN1, KCNS1, KCNU1, KCTD19, KCTD2, KCTD8, KDELR1, KDM2A, KDM4D, KHSRP, KIAA1191, KIAA1328, KIF14, KIF18A, KIF18B, KIF1A, KIF1C, KIF20B, KIF23, KIF24, KIF2B, KIF2C, KIF5A, KIF5C, KLC4, KLF1, KLHDC3, KLHL11, KMT2D, KMT5A, KPNB1, KRABD3, KRTAP4-6, KTN1, KXD1, LAMB2, LAMTOR2, LAMTOR4, LAPTM4A, LARP1, LAT2, LCE1C, LDB1, LENG1, LENG8, LETM1, LETM2, LGALS4, LHFPL4, LINGO2, LMNA, LRFN2, LRRC18, LRRC19, LRRC34, LRRC36, LRRC41, LRRC8A, LRRC9, LRTM3, LUC7L2, LYZL4, LYZL6, LZTS2, MAB21L2, MACROH2A1, MAEL, MAG, MAP2K2, MAP4K1, MAP7D1, MAPK1, MAPK8IP1, MAPK8IP3, MAPKAPK2, MAPRE1, MARCHF3, MARCHF4, MARCHF6, MAST1, MATCAP2, MBD1, MBD3, MBD3L1, MBD6, MCL1, MCM10, MCM2, MCM6, MCM7, MCRS1, MDH1, MDH2, MEA1, MED25, MEIOB, MEIOC, MEIOSIN, METAP2, MEX3B, MEX3D, MFF, MFN2, MFSD6L, MGAT1, MGAT4B, MIDN, MIF4GD, MKNK2, MKRN1, MLEC, MLF2, MLLT6, MMADHC, MMP14, MMP28, MMS22L, MNS1, MNT, MOB1A, MORN3, MPDU1, MRFAP1L1, MRPL12, MRPL22, MRPL33, MRPL4, MRPS11, MRPS24, MRPS26, MRPS34, MS4A6E, MSRB1, MTA1, MTCH1, MTMR12, MTPN, MYC, MYCBP2, MYH9, MYL12B, MYL6, MYT1, NAA15, NAA38, NAA50, NAB2, NACA, NANP, NAPA, NAPSA, NARS1, NAT9, NCAPH, NCKAP1, NDC80, NDFIP1, NDRG2, NDUFA7, NDUFA8, NDUFAB1, NDUFAF5, NDUFB7, NDUFB9, NDUFS2, NDUFS7, NDUFV2, NECTIN1, NECTIN4, NEK2, NENF, NEUROD1, NFAT5, NFE2L1, NFIX, NFKBIA, NGRN, NHERF4, NISCH, NKG7, NKX2-3, NKX2-5, NLGN2, NLK, NME3, NMNAT1, NOB1, NOL12, NOSIP, NOTCH3, NPAT, NPC1L1, NPTN, NR1D1, NR1H2, NR1I3, NR4A1, NR6A1, NRSN2, NRXN2, NUBP2, NUCLEOLIN, NUDC, NUDT16, NUMA1, NXF1, NYAP1, OAZ2, OAZ3, ODAD4, ODC1, ODF1, OGDH, OXSR1, PABPN1, PACS2, PACSIN1, PAK1IP1, PAM16, PAPOLB, PATL1, PAX2, PBK, PBXIP1, PCBP1, PCBP2, PCED1A, PCNP, PDIA3, PDLIM7, PEA15, PEBP1, PELP1, PES1, PFN1, PFN4, PGBDF, PGLS, PGLYRP2, PHC2, PHF2, PHF7, PIGT, PIH1D2, PIK3R2, PIP5K1C, PIPOX, PITHD1, PITPNM1, PIWIL2, PJVK, PKD1, PKDREJ, PKM, PKN1, PLCH1, PLEKHM2, PLK1, PLK4, PLS1, PMP22, PMPCA, PMPCB, PMVK, PNLIP, PNN, PNRC1, POC1A, POGZ, POLD1, POLD4, POLDIP2, POLDIP3, POLE2, POLR2A, POLR3G, POM121L2, POP1, POP7, POU2F2, PPAT, PPIB, PPM1H, PPME1, PPP1CC, PPP1R10, PPP1R12B, PPP1R17, PPP1R37, PPP2CA, PPP2R1A, PPP2R5B, PPP6R1, PPRC1, PRAME, PRDX2, PRDX3, PRDX5, PRF1, PRKAR1A, PRKCG, PRKCSH, PRM3, PROX1, PRPF19, PRPF31, PRPF38B, PRPF8, PRPH, PRR30, PRR35, PRRT3, PRSS27, PSMA6, PSMA7, PSMB1, PSMB3, PSMB4, PSMB6, PSMB7, PSMC3, PSMC4, PSMC5, PSMD3, PSMD4, PSMD8, PSMD9, PTBP1, PTGES2, PTGES3, PTOV1, PTP4A1, PTP4A2, PTPRT, PUM1, PYGM, QARS1, RAB11B, RAB13, RAB1B, RAB28, RAB35, RAB4B, RAB5C, RAB7A, RABL6, RAD21L1, RAD23A, RAD23B, RAD54L, RAMP2, RANBP17, RANGAP1, RARA, RARG, RASAL3, RASGRP2, RAVER1, RBM15, RBM46, RBM5, RELA, RELN, REM2, RGS22, RGS7BP, RGSL1, RHOA, RHOT2, RIMBP2, RIMOC1, RIMS3, RIPOR1, RMI1, RNF112, RNF126, RNF17, RNF181, RNF187, RNF220, RNF32, RNF7, RNPEPL1, RNPS1, RORB, RPGRIP1L, RPL13A, RPL15, RPL26L1, RPL27A, RPL32, RPL7A, RPN1, RPN2, RPP25L, RPS12, RPS15, RPS16, RPS17, RPS21, RPS5, RRAGC, RRAS, RRS1, RSRP1, RTN3, RXRA, RYR1, S100A13, SAFB2, SANBR, SAP30BP, SARAF, SARNP, SASS6, SAXO4, SBDS, SBK1, SCAF1, SCAF8, SCEL, SCG2, SCN2B, SCN8A, SCUBE3, SCYL1, SDS, SEC13, SEC24C, SEC61A1, SEL1L2, SELENOF, SELENOP, SELPLG, SEM1, SERINC1, SERINC3, SERP1, SERP2, SERPINC1, SERPING1, SETD5, SEZ6, SF1, SF3B1, SF3B6, SFMBT1, SFPQ, SFSWAP, SGO2, SGTA, SH2B1, SH3BGRL3, SH3GL1, SHARPIN, SHCBP1L, SHISA5, SHMT2, SIRT7, SIX4, SIX6, SKA3, SKI, SKP1, SLA2, SLAIN1, SLC12A4, SLC17A7, SLC22A17, SLC25A11, SLC25A31, SLC25A36, SLC25A41, SLC25A47, SLC30A3, SLC35B1, SLC35B2, SLC38A6, SLC39A1, SLC3A2, SLC6A16, SLC6A17, SLC9A2, SLC9A5, SLTM, SLX4, SMAD7, SMARCA4, SMC1B, SMIM3, SND1, SNRNP200, SNRNP70, SNRPA, SNRPD3, SNTN, SNX3, SNX33, SOCS3, SOD1, SOHLH1, SON, SORBS3, SOWAHA, SOX13, SOX30, SPATA12, SPATA16, SPATA31E1, SPATA31G1, SPATA31H1, SPATA33, SPATA4, SPATC1, SPDYA, SPEN, SPESP1, SPNS1, SPPL2B, SPRTN, SPRYD3, SPSB3, SPSB4, SPTAN1, SPTBN2, SQSTM1, SRC, SRCAP, SREBF2, SRF, SRP14, SRP68, SRPRA, SRRM2, SRRM3, SRRM4, SRSF2, SRSF3, SRSF4, SRSF5, SRSF9, SSB, SSH3, SSMEM1, SSNA1, SSRP1, SSU72, ST13, ST6GALNAC6, STARD3, STARD4, STARD7, STAT3, STAU1, STIP1, STPG4, STRAP, STRN4, STT3A, STX16, STX1B, STX5, SUMO3, SUN2, SUPT16H, SUPT20H, SURF4, SUV39H2, SV2B, SWT1, SYCP1, SYCP2, SYT1, SZRD1, TADA3, TAF10, TAF7, TAGLN2, TAGLN3, TARS2, TBC1D10A, TBC1D10B, TCERG1, TCF7L2, TCTN1, TDRD5, TECR, TEF, TEKT2, TERF2IP, TESMIN, TEX14, TEX15, TEX38, TEX44, TFG, TGFBR2, THPO, THRA, TIAL1, TIMP2, TJAP1, TKTL2, TLE5, TLN1, TM9SF4, TMBIM6, TMCO1, TMED9, TMEM109, TMEM127, TMEM151A, TMEM17, TMEM178B, TMEM234, TMEM236, TMEM243, TMEM259, TMEM270, TMEM82, TMEM94, TMIGD1, TMOD1, TMPRSS12, TMSB10, TMUB2, TNFAIP3, TNFRSF8, TNIP1, TNR, TNRC18, TOB2, TOMM20, TOMM22, TOMM40, TOMM5, TOP1, TOP2B, TOX3, TPCN1, TPD52L2, TPM3, TRADD, TRAF7, TREH, TRHDE, TRIM28, TRIM29, TRIM36, TRIM54, TRIM72, TRIML1, TRIP13, TSACC, TSGA13, TSNAXIP1, TSSC4, TSSK1B, TSSK2, TSSK6, TTBK1, TTN, TTYH1, TUBA1A, TUBA1B, TUBA3C, TUBB3, TUBB4A, TWF2, TXLNA, TXN2, TXNIP, TXNRD1, TYROBP, TYW2, U2AF2, UBA2, UBAP1L, UBE2H, UBE2M, UBE3A, UBL4B, UBQLN3, UBQLN4, UBTF, UBXN8, UFM1, UHRF1, ULK1, UNC13A, UNC93B1, UNCX, UNK, UPF1, UQCR10, UQCR11, UQCRC2, URM1, USP19, USP21, USP5, VAMP3, VCP, VDAC3, VGLL4, VMP1, VPS13D, VPS25, VPS26B, VPS39, VPS4B, VPS51, VPS52, VWA3A, WASF1, WBP2, WDR1, WDR26, WDR38, WDR82, WDR83OS, WDR87, WDTC1, WIZ, XKR3, XRCC2, XRCC6, YARS2, YIF1A, YIPF2, YIPF3, YWHAB, YWHAE, YWHAG, YWHAH, YWHAZ, YY1AP1, ZBED8L, ZBTB18, ZBTB32, ZBTB4, ZBTB7A, ZC3H11A, ZC3H11D, ZC3H7B, ZCWPW2, ZDHHC1, ZER1, ZFAND3, ZFAND4, ZFP36, ZIC1, ZIC2, ZIC5, ZKSCAN2, ZKSCAN5, ZMIZ1, ZMYM4, ZMYND10, ZNF106, ZNF280B, ZNF282, ZNF329, ZNF335, ZNF358, ZNF385C, ZNF444, ZNF48, ZNF487, ZNF543, ZNF546, ZNF578, ZNF596, ZNF598, ZNF649, ZNF653, ZNF703, ZNF780B, ZNHIT1, ZNRF4, ZSWIM8, ZUP1, ZWILCH, ZZZ3
Column: 41467_2020_20087_MOESM11_ESM.xlsx-Supplementary_Data_8B-MohammadiVg_AVG
Caption: S-LDSC. We determined that the non-coding annotations retained the bulk of the overall signals (**8**)  Supplementary Dataset 8

Genes (1399): AARS1, ABL1, ABLIM1, ACAA1, ACAD11, ACADS, ACAP3, ACBD3, ACIN1, ACKR1, ACO1, ACTB, ACTG1, ACTL6A, ACTN1, ACTN4, ACTR1A, ACTR2, ACVR1B, ADAMTS4, ADCY6, ADD1, ADGRG1, ADIPOR1, ADRM1, AEBP2, AFF1, AGFG2, AHCY, AHNAK, AHR, AIP, AK2, AKAP8, AKIP1, AKR1A1, AKT1, AKT1S1, AKT2, ALDOA, ALKBH7, AMBRA1, AMOTL2, ANAPC16, ANAPC5, ANG, ANGPTL2, ANGPTL4, ANGPTL6, ANKFY1, ANKRD40, ANKRD52, ANKZF1, ANO10, ANO6, ANTXR1, ANXA1, ANXA11, ANXA2, ANXA6, ANXA7, AOX1, AP1B1, AP1M1, AP2B1, AP2M1, AP5Z1, APEX1, APH1A, APLP2, APMAP, APOLD1, AQP7, ARAP3, ARCN1, ARF3, ARF6, ARHGAP1, ARHGAP18, ARHGAP32, ARHGDIA, ARHGEF1, ARHGEF17, ARHGEF2, ARID1A, ARIH1, ARL1, ARL2, ARL2BP, ARL5A, ARPC1B, ARRB2, ASCC1, ASCC2, ASPNAT, ASS1, ATAD3A, ATG13, ATG2A, ATG9A, ATN1, ATOSB, ATP13A1, ATP1A1, ATP2A2, ATP5F1B, ATP5MJ, ATP5PO, ATP6V0A1, ATP6V0D1, ATP6V1E1, ATRAID, AUP1, AURKAIP1, AXL, AZGP1, AZI2, B2M, B3GALT6, BABAM1, BAD, BAG3, BAP1, BAZ2A, BBS5, BCAM, BCAR1, BCAR3, BCKDK, BCL2A1, BCL3, BCL6, BCL6B, BCL9L, BECN1, BHLHE40, BHLHE41, BLTP2, BLVRA, BLVRB, BMI1, BNIP3L, BOD1, BOP1, BPHL, BRAF, BRD1, BRD7, BRD9, BRF1, BRMS1, BSDC1, BSG, BTD, BTF3, BTG1, BUD13, BUD31, C11orf58, C11orf68, C14orf119, C19orf12, C19orf53, C1R, C1S, CAB39, CACHD1, CACYBP, CALCOCO1, CALCOCO2, CALM1, CALM3, CALU, CAMLG, CANT1, CANX, CAP1, CAPN1, CAPN2, CAPNS1, CAPZB, CAV1, CAVIN1, CAVIN2, CBFB, CCAR2, CCDC152, CCM2L, CCND3, CCNG1, CCNH, CCNI, CCNL2, CCT3, CCT4, CCT6A, CCT7, CD248, CD34, CD68, CD74, CD81, CD93, CDC37, CDC42BPB, CDC42EP2, CDC42EP4, CDC42SE1, CDC42SE2, CDH5, CDK9, CDKN1B, CDV3, CEBPA, CEBPB, CELF6, CEMP1, CENPB, CEPT1, CERS2, CFAP36, CHD2, CHID1, CHST14, CHTOP, CIBAR1, CIC, CIDEB, CIRBP, CISD3, CITED2, CIZ1, CLASP1, CLASRP, CLDN5, CLIC4, CLK1, CLN3, CLPP, CLSTN1, CLTA, CLTB, CMAS, CMSS1, CMTM6, CMTR1, CNBP, CNN1, CNN3, CNOT12, CNP, CNPPD1, COASY, COL1A2, COL3A1, COL6A3, COLGALT1, COMMD1, COMMD6, COMMD7, COPA, COPE, COPS2, COPS5, COPS6, COPS8, COQ9, CORO1C, COX4I1, COX6B1, COX6C, COX7A2L, CPM, CRAT, CREB3L2, CRIP1, CRIP2, CRK, CRTAP, CRY2, CS, CSDE1, CSK, CSNK1G2, CSNK2A1, CSPG4, CSRNP1, CTCF, CTDSP1, CTNNA1, CTNND1, CTSD, CTSZ, CTTN, CUEDC1, CUEDC2, CUL9, CUTC, CXCR5, CXXC1, CXXC5, CYB561A3, CYB5R1, CYCS, CYTH3, DAB2, DAD1, DAG1, DAPK3, DAZAP1, DAZAP2, DBN1, DBNDD2, DCAF10, DCAF15, DCAF8, DCN, DCTN1, DCUN1D1, DDIT3, DDIT4, DDOST, DDX17, DDX19B, DDX23, DDX24, DDX39B, DDX41, DDX42, DDX47, DDX5, DDX54, DDX56, DEAF1, DEK, DENND2B, DERL1, DGAT1, DHRS3, DHX9, DIABLO, DIAPH1, DIP2C, DMTF1, DNAJA1, DNAJB12, DNAJB2, DNAJC2, DNAJC7, DNASE2, DNM2, DOK2, DPM2, DPP4, DPYSL2, DST, DSTN, DUS1L, DUSP1, DUSP2, DUSP3, DVL1, DVL3, DYNC1H1, DYNLL1, DYNLT1, E4F1, EBF3, ECE1, ECH1, ECHDC1, ECHS1, EEF1D, EEF2, EFEMP2, EFHD2, EGFL7, EGR1, EHBP1L1, EHD2, EIF1, EIF2AK1, EIF3D, EIF3F, EIF3G, EIF4A1, EIF4EBP2, EIF4G1, EIF4G3, EIF5, EIF5A, EIF5B, ELK3, ELN, EMC3, EMP1, EMP3, ENG, ENPEP, EPAS1, EPB41L2, EPHB4, EPHX1, EPN1, EPS8, ERAL1, ERBIN, ERCC5, ERF, ESAM, ESYT1, ETF1, ETFB, ETS1, EVA1C, EZH1, FAF2, FAM117A, FAM120A, FAM120AOS, FAM149B1, FAM168B, FAM193A, FAM193B, FBH1, FBN1, FBXL3, FBXL7, FBXO21, FBXW2, FBXW5, FCHSD2, FDPS, FERMT2, FERMT3, FGFR1, FHOD1, FKBP10, FKBP2, FKBP5, FKBP8, FLII, FLOT2, FNBP4, FOS, FOSB, FOSL1, FOSL2, FOXO1, FSTL1, FTH1, FUBP1, FUS, FUZ, GABARAPL1, GAK, GAPDH, GATAD1, GATAD2A, GATD1, GBE1, GDI2, GHITM, GIT1, GLOD4, GLT8D1, GMPR2, GNA13, GNAI2, GNB1, GNB2, GNG11, GNG12, GNG5, GOLPH3, GORASP1, GORASP2, GPAT4, GPBP1L1, GPD1, GPI, GPS1, GPS2, GPT, GPX4, GRHPR, GRINA, GRK2, GRN, GRWD1, GSTO1, GSTP1, GTF2A1, GTPBP2, GUCD1, GUK1, H1-0, H2AJ, H3-3B, HACL2, HADH, HADHA, HAUS5, HAVCR2, HBP1, HCFC1R1, HDAC3, HDGF, HDHD5, HDLBP, HEATR5B, HECA, HECTD3, HEXB, HGS, HGSNAT, HID1, HIKESHI, HINT1, HIP1R, HM13, HMBOX1, HMCES, HMG20B, HMGB1, HMGB2, HMGCR, HMGN2, HMOX1, HNRNPA2B1, HNRNPA3, HNRNPAB, HNRNPDL, HNRNPF, HNRNPH3, HNRNPK, HNRNPL, HNRNPM, HNRNPUL1, HOOK3, HOXC6, HOXC9, HP1BP3, HSDL2, HSP90AA1, HSP90AB1, HSP90B1, HSPA5, HSPA8, HSPA9, HSPB1, HSPB2, HSPD1, HYAL2, HYPK, IARS2, ID1, ID2, ID3, IFI27, IFI35, IFNGR2, IFRD2, IFT80, IGFBP4, IGFBP7, IL1R1, IL6ST, ILF3, ILK, ILRUN, INAFM1, ING4, INPPL1, IPO9, IQSEC1, IRF1, IRF2BPL, IST1, ISYNA1, ITGA3, ITGB1, ITGB5, ITPK1, ITPRID2, ITPRIP, ITPRIPL2, JAK1, JMJD8, JOSD1, JOSD2, JUN, JUNB, JUND, KANK2, KANSL3, KARS1, KAT2A, KBTBD2, KCTD17, KCTD3, KDELR1, KDM2A, KDR, KEAP1, KHSRP, KIF1C, KLC4, KLF6, KLF9, KLHDC3, KMT2B, KMT2D, KMT2E, KXD1, LAMB2, LAMP1, LAMTOR2, LAMTOR4, LAPTM4A, LARP1, LASP1, LATS2, LDB2, LEP, LEPROT, LFNG, LGALS1, LGALS3BP, LHFPL6, LIMK2, LIPE, LMAN2, LMBRD1, LMF2, LMNA, LONP1, LRP1, LRP3, LRRC32, LRRC41, LRRC42, LRRC47, LRRC59, LRRC8A, LSM6, LTAP1, LTBP4, LZTS2, MACROH2A1, MAEA, MAGI1, MAN1A1, MAN2A2, MAP1LC3A, MAP1LC3B, MAP2K2, MAP2K7, MAP3K3, MAP4, MAP7D1, MAPK1, MAPK11, MAPK14, MAPK3, MAPKAPK2, MARCHF6, MBD2, MBD3, MBD6, MBOAT7, MCAM, MCL1, MCM3, MCM5, MCM7, MDH2, MEA1, MECR, MED13L, MED22, MED25, MEN1, MESD, METAP2, MEX3D, MFF, MFN2, MGAT4B, MGLL, MGST2, MICALL1, MKNK1, MKNK2, MKRN1, MLLT6, MLX, MMADHC, MMP14, MMP19, MMP2, MMP28, MMRN2, MMS19, MOB2, MOB3C, MON1B, MPC2, MPG, MPZ, MRAP, MRFAP1, MRPL12, MRPL28, MRPL4, MRPL47, MRPL50, MRPS11, MRPS15, MRPS16, MRPS2, MRPS24, MRPS34, MRTFA, MSL1, MSRB2, MSRB3, MTA1, MTDH, MTFR1L, MTHFD2, MTO1, MTPN, MTX1, MVB12A, MXRA8, MYC, MYCBP, MYCBP2, MYDGF, MYH11, MYH9, MYL12A, MYL12B, MYL5, MYL6, MYO1D, NAA20, NAA38, NAA50, NAB2, NACA, NAPA, NARF, NARS1, NAXE, NBR1, NCBP2, NCF2, NCOA2, NCOA4, NDEL1, NDRG2, NDST2, NDUFA7, NDUFA8, NDUFAB1, NDUFB1, NDUFB10, NDUFB7, NDUFB9, NDUFC2, NDUFS2, NDUFS5, NDUFS7, NDUFV2, NECAP2, NEGR1, NELFB, NENF, NFE2L1, NFIL3, NFIX, NFKB1, NFKB2, NFKBIA, NFRKB, NISCH, NME3, NOL7, NOP16, NOSIP, NOTCH2, NOTCH3, NPTN, NR1D1, NR1D2, NR2F6, NR3C1, NR4A1, NSD2, NSFL1C, NSMCE1, NSMCE3, NT5DC2, NUBP2, NUCB1, NUCKS1, NUCLEOLIN, NUDT16, NUDT19, NUMA1, NUMB, NUPR1, NXF1, OARD1, OCIAD1, ODC1, OGDH, OLA1, OPTN, ORC3, OS9, OSBP, OSBPL2, OSBPL9, OSTF1, OXSR1, P4HB, PABPN1, PACS1, PACS2, PALLD, PAM, PARK7, PARVA, PATL1, PAXBP1, PBXIP1, PCBP1, PCBP2, PCNP, PCYT2, PDCD6, PDCD6IP, PDE2A, PDF, PDGFRB, PDIA3, PDIA6, PDLIM7, PEA15, PEAR1, PEBP1, PELI3, PER1, PES1, PEX16, PFDN1, PFKFB3, PFN1, PGF, PGLS, PGRMC2, PHB1, PHC2, PHF20, PHKB, PHLDA3, PHTF2, PI4KB, PIAS2, PIAS3, PIGH, PIGT, PIK3IP1, PIK3R1, PINK1, PIP4P1, PKM, PKN1, PLA2G15, PLEKHM2, PLIN1, PLIN4, PLOD3, PLPBP, PLPP1, PML, PMP22, PMPCA, PMPCB, PMVK, PNISR, PNN, PNPLA2, PNRC1, POGZ, POLDIP2, POLG, POLR2A, POLR2C, POLR2H, POLR2L, POP5, POR, PPARG, PPOX, PPP1R12A, PPP1R12B, PPP1R13B, PPP1R15A, PPP1R7, PPP2R1A, PPP2R5A, PPP2R5B, PPP4R1, PPP6R1, PPP6R2, PPRC1, PRCP, PRDX3, PRDX5, PRKAR1A, PRKCD, PRKCH, PRKCSH, PRKDC, PRMT2IP, PRPF19, PRPF31, PRPF6, PRPF8, PRR12, PSMA4, PSMA6, PSMA7, PSMB1, PSMB3, PSMB4, PSMB5, PSMB6, PSMB7, PSMC5, PSMD2, PSMD4, PSMD8, PSMD9, PSME2, PSMF1, PSMG2, PTBP1, PTDSS2, PTGER4, PTGES2, PTGES3, PTOV1, PTP4A1, PTP4A2, PTPN18, PTPRA, PTPRF, PUM2, PXN, PYGO2, QARS1, QRICH1, QTRT1, RAB11B, RAB1B, RAB28, RAB35, RAB5C, RAB7A, RAB8B, RABAC1, RABEPK, RABL6, RAC1, RACK1, RAD1, RAD21, RAD23A, RAD23B, RAMP2, RANBP2, RAPH1, RASIP1, RAVER1, RBM14, RBM25, RBM33, RBM5, RCOR3, RELA, RGS10, RHOA, RHOT2, RICTOR, RILP, RILPL1, RILPL2, RIOK3, RIPOR1, RMDN3, RMND5B, RNF121, RNF126, RNF181, RNF185, RNF187, RNF220, RNF25, RNF38, RNF40, RPIA, RPL13A, RPL15, RPL27A, RPL30, RPL32, RPL37A, RPL7A, RPL8, RPLP0, RPN1, RPN2, RPS12, RPS15, RPS16, RPS17, RPS21, RRAGC, RRAS, RRS1, RSL24D1, RSRP1, RTF1, RTN3, RUNX1, RXRA, SAFB, SAFB2, SAMD4B, SAP30BP, SARNP, SART3, SBDS, SBNO2, SCAF1, SCAF4, SCAF8, SCAMP2, SCAMP3, SCP2, SCYL1, SDF4, SDHAF1, SDHAF2, SEC13, SEC24C, SEC61A1, SEL1L, SELENOF, SELENOK, SELENOP, SELENOT, SEMA3G, SENP3, SEPHS2, SEPTIN11, SEPTIN4, SERINC1, SERINC3, SERP1, SERPING1, SERPINH1, SESN1, SETBP1, SETD5, SF1, SF3A2, SF3B1, SF3B2, SF3B6, SFPQ, SFSWAP, SGCB, SGF29, SGSM3, SH2B1, SH2B3, SH3BGRL3, SH3D19, SH3GL1, SHARPIN, SHISA5, SHMT2, SHOC2, SIAH2, SIGMAR1, SIK2, SIL1, SIN3B, SIRT2, SKI, SKP1, SLBP, SLC12A4, SLC25A11, SLC25A3, SLC2A4RG, SLC35B1, SLC35B2, SLC38A2, SLC39A1, SLC39A14, SLC3A2, SLC44A2, SLC75A1, SLIT3, SLTM, SMAD7, SMARCA4, SMIM29, SMIM3, SMIM7, SMTN, SMYD5, SNAP47, SNAPIN, SNF8, SNRK, SNRNP200, SNRNP70, SNRPA, SNRPB2, SNRPD3, SNX3, SNX9, SOCS3, SON, SORBS1, SORBS3, SOX13, SP1, SPAG7, SPCS1, SPEG, SPI1, SPIN1, SPNS1, SPRY1, SPSB3, SPTAN1, SQSTM1, SRC, SRFBP1, SRP14, SRPRA, SRRM2, SRRT, SRSF2, SRSF3, SRSF4, SRSF5, SRSF6, SS18, SSB, SSBP2, SSNA1, SSRP1, SSU72, ST13, ST6GALNAC6, STAT3, STAT5A, STIP1, STK3, STK40, STRAP, STRN4, STX16, STX5, SUMO3, SUN2, SUPT16H, SUPT5H, SURF4, SYNPO, TACC1, TAF10, TAF13, TAGLN2, TAMALIN, TAPBP, TASOR2, TATDN1, TAX1BP1, TAX1BP3, TBX15, TBXA2R, TCF25, TCF7L2, TEDC1, TERF2IP, TESK1, TFAP4, TFDP1, TFG, TGFB1I1, TGFBR2, THRA, THRAP3, TIA1, TIAL1, TIMCC, TIMM17A, TIMMDC1, TIMP2, TJP1, TLE5, TLN1, TM6SF1, TM7SF2, TM9SF3, TMBIM6, TMCO1, TMED2, TMEM109, TMEM120A, TMEM123, TMEM14A, TMEM160, TMEM161A, TMEM168, TMEM214, TMEM222, TMEM250, TMEM259, TMEM43, TMEM87A, TMOD1, TMPO, TMSB10, TMT1A, TMUB2, TNFAIP3, TNFRSF14, TNFRSF1A, TNFRSF1B, TNFSF12, TNFSF13, TNIP1, TNPO3, TNRC18, TNS1, TNS2, TOB1, TOLLIP, TOMM22, TOMM40, TOMM5, TOP2B, TPCN1, TPD52L2, TPM3, TPM4, TPRG1L, TPT1, TRAF2, TREH, TRIM28, TRIM41, TRIM44, TRIP12, TRNAU1AP, TRRAP, TSC2, TSLIG2, TSLIG3B, TSNAX, TSPAN3, TSSC4, TST, TTBK2, TUBA1B, TXLNA, TXN2, TXNIP, TYROBP, U2AF2, UBA2, UBAC2, UBALD2, UBE2E1, UBE2I, UBE2J2, UBE2K, UBE2M, UBE2V1, UBE2Z, UBE4A, UBL3, UBTF, UBXN6, UFM1, UNC13B, UNK, UPF1, UQCC3, UQCR10, UQCR11, UQCRC2, URGCP, URM1, USP19, UVRAG, VAMP3, VAMP5, VAT1, VCL, VCP, VDAC2, VDAC3, VGLL4, VKORC1, VMP1, VPS25, VPS35L, VPS37B, VPS39, VPS4B, VTI1B, VWA1, WAPL, WASF2, WASHC4, WBP2, WDR1, WDR26, WDR3, WDR45B, WDR48, WDR5, WDR74, WDR82, WDR83OS, WDTC1, WIPF2, WIZ, WNK1, WWTR1, XBP1, XRCC6, YIF1A, YIF1B, YIPF2, YIPF3, YPEL5, YTHDF3, YWHAB, YWHAE, YWHAG, YWHAH, YWHAZ, ZACN, ZBTB4, ZBTB7A, ZC3H11A, ZC3H18, ZC3H7A, ZCCHC17, ZEB1, ZFAND3, ZFAND5, ZFP36, ZFP36L1, ZFPM1, ZFTA, ZFTRAF1, ZMPSTE24, ZNF106, ZNF133, ZNF146, ZNF207, ZNF22, ZNF358, ZNF384, ZNF395, ZNF524, ZNF579, ZNF598, ZNF700, ZNF766, ZNF865, ZNF91, ZRANB1, ZYX
Column: 41467_2020_20087_MOESM11_ESM.xlsx-Supplementary_Data_8B-MohammadiVg_ADPSBQ
Caption: S-LDSC. We determined that the non-coding annotations retained the bulk of the overall signals (**8**)  Supplementary Dataset 8

Paper: PMC7721881 (part 57 of 81)
